Paper: PMC9570087
Gene lists read by software from the paper's tables and supplementary files (Rummagene). Names were converted to human gene symbols, whatever the organism studied; row order is not kept.

Column: ijms-23-11308.nxml--Protein
Caption: KATs are divided into three major families according to their structural and sequence similarities (**Table 1**)  Lysine acetyltransferases (KATs) and lysine deacetylases (KDACs)HDAC1HDAC2HDAC3HDAC8HDAC4HDAC5HDAC7HDAC9HDAC6HDAC10HDAC11SIRT1SIRT2SIRT3SIRT4SIRT5SIRT6SIRT7
Genes (10): IFI16 IFNAR1 IRF3 IRF7 ISG15 LMNB1 NEDD4 OTUD3 RIGI TBK1

Column: ijms-23-11308.nxml--New_Name
Genes (15): CLOCK CREBBP ELP3 EP300 GTF3C4 KAT2A KAT2B KAT5 KAT6A KAT6B KAT7 KAT8 NCOA1 NCOA2 NCOA3

Column: ijms-23-11308.nxml--Member
Genes (18): HDAC1 HDAC10 HDAC11 HDAC2 HDAC3 HDAC4 HDAC5 HDAC6 HDAC7 HDAC8 HDAC9 SIRT1 SIRT2 SIRT3 SIRT4 SIRT5 SIRT6 SIRT7
